Paper: PMC5797063
Source: Rummagene, which extracts columns of genes from supplementary tables. Genes are given as human symbols even where the study used another organism, and not in the table's order.

Column: oncotarget-09-5445.nxml--Direct_targets
Caption: An overview of the described miRNAs involved in NOTCH-driven T-ALL and in NOTCH**1**  miRNAs involved in T-ALL biologyNOTCH1HBP1FBXW7MYBMYB, HBP1NRARPMYCMYC, AKT, Ras-GRF1PP2A, PRKAA1, BIM, PTENCYLD−GRa, cAMP/PKATAL1ERGSOX4JunBEGR1PTEN, BIMPTEN, BIM, PHF6PDCD4IKAROS/IKZF1, PTEN, FBXW7, BIM, NF1PHF6ETS1RB1PLP2
Genes (16): ETS1, EGR1, MYC, PLP2, RB1, ERG, SOX4, TAL1, CYLD, NOTCH1, MYB, PHF6, FBXW7, NRARP, PDCD4, HBP1
